Paper: PMC11638826 (part 2 of 2)
Source: Rummagene, which extracts columns of genes from supplementary tables. Genes are given as human symbols even where the study used another organism, and not in the table's order.

Column: mmc6.xlsx-DEGs_SCD_AAVS1_vs_SCD_UT-Differentially_expressed_genes_in_SCD_HSPCs_treated_with_sgRNA_AAVS1_vs_SCD_UT_HSPCs
Genes (639): DUSP15 CCL4 CPM P4HA2 RAB11FIP5 KIF1A CD80 ITGA3 SYDE1 CD177 AK5 GJC1 ETNK2 SPATA18 PHLDA2 C3 PDZK1IP1 MAP3K14 IGLON5 IRGM CYP1A1 LGALS9C MFAP2 H2BC11 TIGAR TFPI2 C5AR1 VWA1 B4GALNT4 JUN GEM MMP2 H2BC21 ACTA2 GLS2 LTB SLC15A3 FAT4 CD5 HPSE ID2 CYYR1 PHLDA1 CTSV ADAM8 DCHS1 TPSD1 NTS ASB2 MYO6 CD14 HS3ST1 MYO1D NRP2 PTGIR DUOX2 C19orf84 SDSL LRRC43 EPGN CCL2 SCHIP1 C20orf203 SKAP1 CDHR1 IL3RA CXCL8 KISS1R MTUS1 RGS16 B3GNT9 RASAL1 IER3 SLC1A6 TCEAL2 CCDC3 DDIT4 TGFB1I1 PLA2R1 TPSG1 ZNF415 TMEM179 ABCC6 GSDME H2AC6 ABCB4 WASF3 CALCRL MS4A14 SLAMF7 NRP1 CD180 PLAAT3 MARCHF4 IL32 ASAP3 VWA5A LILRB2 ACOX2 MYO1A CCL3 ITGB5 NOTCH3 NUDT14 DBNDD1 POU2F2 NPTX1 TUBAL3 GBP4 GAL3ST4 LIMCH1 H1-0 PLXNB2 MAPRE3 MCEMP1 TNK1 RASD1 CFP SH2D2A NRCAM LPAR1 CD276 EPB41L1 NINJ1 NCF1 KCNA6 PLXNA1 SLC2A6 TP53INP1 CD40 BAIAP2L1 S100B KLHDC7B CDH23 TNFAIP6 SETBP1 MS4A7 TBC1D9 SYT3 NFKBIZ RTN1 BMF RHOC SERPINE1 PPM1J ABCA1 TSPAN9 CD1A MT1E IGFL2 TMEM51 SMAD3 LARP6 TTC29 TSPAN11 COL2A1 BCAN GSTT2B S100A9 TMCC3 INHBA KLF2 SECTM1 UMODL1 ICAM1 FARP1 TGM5 PTPRU OLIG1 EPHB3 ADGRE2 GP1BA ARMCX2 CD9 TNFRSF10B CATSPER1 SELP FGFBP2 HMOX1 CBLN3 NR4A3 NES RASGRP3 ITGA9 HLA-DQA1 IL1B RAB3B ZNF366 SGSH CYTIP CFAP92 CSGALNACT1 CALB1 FCMR ACVRL1 B3GNT3 COPZ2 EGR1 SMPD3 HGD NECTIN4 LSR ADCY6 CAVIN3 AGRN TMEM158 SRGAP1 PGF MSC TRAF1 ZFHX2 CDKN1A CCL4L2 GPNMB ADM2 MS4A1 MDM2 CCL3L1 ROBO4 LILRB4 CD101 MT2A ME1 BCL2A1 NPM2 SEPTIN4 NR5A2 PTPN14 CFAP46 RAPGEF3 IRAK2 SGK1 CXCL16 LOXL4 SLCO2B1 KIF5C PRODH FAT1 RASGRP1 MMP25 RPS27L CYP4F22 CCL1 GPR68 PADI4 JAK3 SNED1 MAP2 PTCH1 ARNT2 HCK LRRC4B LYPD6B TNF AXL SIGLEC14 PLK3 SGIP1 EFCC1 INSL3 MAPK11 SLAMF1 CCR7 VWF KITLG PROCR TCF7 TRIM22 GNAO1 NPTXR LAMA3 SEPTIN10 NOS1 ZNF469 VGF MMP11 F5 CELA2A DRD2 FCER1A PNOC TNFSF10 LAD1 LAMP5 FDXR EFS TNFAIP3 SAMD14 IL7R THBS1 SLFN14 HSD17B14 CD70 MPP2 DUSP4 PTPRS MDK CXCL2 DOK4 DENND2D ABCB1 LYNX1 VNN1 SLC4A11 SYTL2 LAMP3 ITK CHGB TP73 CPNE5 HTR7 PRDM16 NPTX2 BAX PLA2G4C ADAM19 COL9A2 SLC22A17 DDB2 IL12RB1 NABP1 SOWAHC ACE FGD2 PCDH12 ABHD4 NT5E PTGS2 CD52 JPH4 DZIP1 CCL22 VNN2 ICOSLG LILRB1 ANKRD18B CSRP2 TRMT9B GNGT2 KIAA1217 F2RL2 LRRN1 PAPPA LAX1 ADAP1 ZG16B CEP170B SPOCK1 ZNF532 ADAMDEC1 CASKIN1 SH3BP5 VEPH1 PCDHGB5 IDO1 SLC60A1 WHRN FAS ADAM12 TNFRSF11A AREG GPR84 CXCL10 SPTBN5 ANTXR1 DDR1 PCGF2 PDE11A ADAMTS14 ABCG1 PTPRN LCK MMP9 IER5 EBI3 THNSL2 NCCRP1 FLNC JAM2 PHLDA3 CD22 HLA-F ARHGEF28 GDF11 TP53INP2 IL21R A2M RAP1GAP FXYD6 OPTN MAP1B TEAD3 ADGRE3 CCDC102B SYNPO PSD JCHAIN HBE1 MOCOS BHLHE40 CD69 HEMGN PPP1R16B LPAR5 MOB3B PAK6 COL6A2 GDF15 PXDC1 TNFSF4 AQP2 MMP14 SULT1C4 RGS1 ETV7 DEPP1 SMOX CIB3 GZMB TCEAL5 TP53I3 GBP5 OSBPL6 COL7A1 SPOCK2 FAM117A GPR157 RTP4 ARHGEF16 ACP5 DENND6B FBLN1 IRF4 PRF1 MYO1E LRRC25 XPC SCN4B APOBEC3H NFE2L3 NR4A2 FOXA3 FCN1 AOC1 TNFRSF4 MVP MYL9 S100A16 CD38 LOXHD1 TMEM54 KIAA1671 COL5A1 NID1 AVPR1B KRT8 SLCO5A1 PARM1 TYMP BTBD19 MAP1LC3A PREX2 TMEM140 GP6 GJA1 TVP23A REEP2 PCSK1N ZMAT3 SPIB IL4I1 ARG2 BTG2 LAG3 KCNE5 TGFBR3 IL10RA RASGRF1 TNFRSF10D CD274 GLIS2 TPBG NR4A1 SNX32 CRLF2 G0S2 ASTN2 LRRC4 TNFRSF10C SEZ6L2 CYGB TNFRSF18 INKA2 MYOM1 SPDYC BCL6B CARNS1 CCL17 RSPH1 CSPG4 DNM3 DMD RGMA GASK1B CYSRT1 AFP ECM1 ABCB11 FPR1 RELB PRRT2 RAMP1 DNAH10 FHDC1 FEZ1 CDCP1 SHISA4 FKBP10 MYOF PLK2 MUC5AC FGD5 BBC3 OTOF PLXNB3 PRR5L GPR82 CYTH4 CTSH ZNF578 MMP19 OLFML2B PLA2G7 CH25H CRABP1 CXCL3 FLT1 SH3TC1 CXCR3 PAPLN ARHGAP24 CXCL13 SDC1 DPYSL4 RHEBL1 CD207 FAM20C KRT79 GJA5 CD72 B4GALNT1 WNT11 TNFRSF9 ICOS SYNPO2 COL27A1 ABCC3 TNFSF9 NCOR2 ALPK3 GHRL CROT EPS8L2 SULF2 TREML4 PIM2 COL6A1 COL6A3 MAP3K12 BICDL1 TMEM176B ANO9 EBF4 GBP2 MAFB ADGRB2 SESN2 TAMALIN VWCE CHRNE GARIN1A RRAD EGR3 BMP6 COL15A1 RTL8B SPX CRHBP SESN1 CYRIA BIRC3 SCN1B TMEM86A FAM131B TMEM200A CELA2B ZBTB46 EDA2R TLR8 CRACR2B ASPHD1 NOD2 MPZL2 MAFF TM4SF1 TMPRSS13 PCLO NFKB2 PTPRN2 EPHA2 SLC41A2 RASSF4 PLAAT4 TMEM176A PAX5 GJB2 SAMD4A FMOD CCL5 COXFA4L2 PTPN5 BCL3 ITGAX CEACAM1 PPBP NFKBIA MDGA2 CHI3L1 RHOB MPL ZC3H12A CYP27A1 CHI3L2 IL2RA PLXNA2 ATF3 C1orf115 PTPRO SPP1

Column: mmc6.xlsx-DEGs_SCD_AAVS1_vs_SCD_UT-Unnamed_6
Genes (83): FAM178B DES F13A1 TSPOAP1 AHSP THBS4 LTBP2 TRIM29 LRRC7 P2RY2 JPH1 RAB3IL1 SPMIP5 ATAD3C HBA1 F3 FRMD6 GYPE CXADR ELANE GPT KRT13 ZDHHC11B ALAS2 RNASE1 FOXJ1 ZDHHC19 GAL RNF43 SNX22 WSCD2 SELENBP1 SH3TC2 PKLR EPCAM IGLL1 PRRT4 JAG1 NRG4 TNFRSF19 TNXB COL18A1 CEBPE MZB1 CEACAM6 PRG3 SERPINB10 ESPN UGT3A2 MPO GXYLT2 MFAP4 YBX2 ACSBG1 PCSK9 SPNS3 SLC22A4 PRG2 HBB KCNH1 BPI KIF26A SLC14A1 SLC2A14 ACTL8 AK7 GDF10 ATP1B2 ST6GALNAC1 FJX1 ADD2 TUBB2B DYSF IRF6 LRP11 HBA2 EPX PRTN3 DOCK9 SLPI PNMT SLC10A4 TLCD4

Column: mmc8.xlsx-UPREGULATED-List_of_SCD-specific_HD-specific_and_common_upregulated_genes
Genes (260): COPZ2 ANTXR1 EBI3 FMOD BCL3 PLA2G4C ABCA1 TIGAR COL6A1 SOWAHC CRHBP SLC15A3 POU2F2 PPP1R16B TNFRSF10B DMD ZNF578 LYPD6B CALB1 MSC SPATA18 ADGRB2 ME1 RELB MAFB TBC1D9 LOXHD1 KIF1A SPP1 MDM2 BAIAP2L1 SEPTIN10 B4GALNT1 OPTN LRRC4B ASB2 RRAD MAP1B DUSP4 CEP170B TPBG HTR7 NID1 ANKRD18B LILRB1 PGF PLK2 B3GNT3 SEZ6L2 ADAMDEC1 GZMB CCL22 NOTCH3 ICOS LCK AOC1 TNFAIP3 TNFSF9 MTUS1 FAS CXCL10 SNED1 CELA2B DUSP15 EGR3 JAM2 WHRN NT5E SLFN14 CD38 PHLDA3 TUBAL3 RASAL1 IL4I1 DEPP1 LOXL4 APOBEC3H FXYD6 TCF7 LYNX1 ZG16B HSD17B14 ETV7 VNN1 BCL6B PTGIR ANK3 TNFRSF9 CCL4 CCDC102B GDF15 CXCL2 LRRN1 CDKN1A RTN1 GNAO1 ZNF415 PTCH1 CD69 SGK1 NRP2 C3 SETBP1 CPM SLCO2B1 ITGA3 IL32 TAMALIN NFE2L3 PRR5L MMP9 PTPRN MDK CD5 DDR1 PTGS2 SULF2 NPTX1 SH3BP5 CH25H TRAF1 GJC1 RASGRP1 ADAMTS14 CMKLR1 COL5A1 CRLF2 RPS27L TMEM176A AK5 TP53INP1 BTG2 CXCL3 MS4A7 CYP27A1 CD14 DRD2 ARNT2 IRF4 GPR84 GEM KRT79 ZNF532 PLA2G7 S100A9 INKA2 SLC2A6 SLC4A11 GBP4 NFKB2 CEACAM1 CXCL8 SGIP1 BIRC3 TCEAL2 C5AR1 FARP1 TSPAN11 INHBA RGS1 KCNA6 ZC3H12A RASGRF1 FLNC SLAMF7 CCL2 OLFML2B FEZ1 SCN4B SIGLEC14 VGF F5 GHRL PRDM16 LIMCH1 CCR7 SERPINE1 GDF11 CELA2A INSL3 LAD1 CD177 TLR8 GBP5 IER3 TMEM176B NCCRP1 EBF4 GJA1 FCN1 CSRP2 IDO1 SGSH SYNPO CSPG4 TGFBR3 CD22 CHI3L2 CD80 NPTX2 COL6A2 TVP23A GSDME FOXA3 FDXR NR4A3 TNFSF4 EPHA2 SDC1 HS3ST1 FLT1 MARCHF4 COL9A2 GPR82 GP1BA HLA-DQA1 LAG3 CCL3 PROCR PLXNB2 COL15A1 VEPH1 CCL3L1 A2M CCL1 KLHDC7B GPNMB KITLG NPTXR ICAM1 CCL4L2 NFKBIZ CD70 HBE1 CFP SAMD4A TM4SF1 EDA2R MS4A1 ARHGAP24 PAPPA TNFRSF10D NECTIN4 ZMAT3 NRCAM NCOR2 DUOX2 P4HA2 TNFAIP6 JUN TTC29 CYGB CD207 SLAMF8 ASTN2 LAMP3 MUC5AC CD1A ACTA2 FBLN1

Column: mmc8.xlsx-UPREGULATED-Unnamed_2
Genes (48): SRGAP1 LACC1 PRKG1 CDH9 GAL3ST4 OLIG1 CNTNAP1 HBG1 CCR5 COL27A1 MRAS MDGA2 SIGLEC5 ABCA6 ABCC6 CTSE RIMBP2 LRCH2 TRIM36 DRAXIN RND1 SULT1C4 HDX ARFGEF3 MYO6 CCL5 TRPC1 SYTL2 FMN1 SLC16A9 HLA-DQA2 IFI44L IGFL2 KCNQ3 HLA-DOA ERMN MX1 ATP9A CFAP46 KIAA1217 GSAP LTF CA1 XIRP2 LPL SNX7 MARCKS PREX2

Column: mmc8.xlsx-UPREGULATED-Unnamed_3
Genes (188): TMPRSS13 BMF PNOC MMP14 THBS1 SCN1B FGFBP2 ITGA9 IGLON5 GLIS2 TYMP TFPI2 ZNF135 SPIB RHOB CXCR3 EPHB3 SH2D2A PTPRS VWCE CLEC7A MT2A GJA5 TMCC3 PAX5 ITGB5 GJB2 IRGM BMP6 SPOCK2 LRRC25 MMP19 PLA2R1 TMEM179 SLC1A6 KIF5C KCNE5 LRRC43 IL10RA ACE GPR157 TPSD1 TP73 ADAM12 ACVRL1 NFKBIA ICOSLG PSD SLCO5A1 ZNF366 MAP3K14 EGR1 NNAT TSPAN9 RASGRP3 MPZL2 BBC3 TNFRSF11A CD180 IL12RB1 SELP MPL PCDH12 TPSG1 ADAM8 MMP25 HGD WNT11 PARD3B RGMA TNFRSF18 MAFF CCL17 SLC7A7 FAM131B OSBPL6 LTB CASKIN1 CD274 NR4A1 PTPRO NOS1 FGD2 CYRIA CRABP1 S100A16 ADAM19 NES RASD1 CYTH4 SEPTIN4 CAVIN3 RAMP1 TCEAL5 KCNH3 ECM1 SMPD3 PCSK1N PLXNB3 COL2A1 PLAAT3 NR4A2 EFS CYP4F22 ATF3 BICDL1 VWF HMOX1 TNK1 PPM1J LAMP5 CXCL16 PDGFA CYYR1 ABCG1 PARM1 BCL2A1 FCMR TMEM51 SYDE1 ADGRE3 MVP TMEM200A DNM3 NRP1 RHOC MYL9 CD9 FGD5 PCGF2 HLA-F SAMD14 TNFRSF10C HPSE LILRB4 NTS CALCRL IL21R TMEM158 ANO9 LSR MT1E TLR7 AQP2 MOCOS TNFRSF4 GPR68 COL6A3 S100B SYT3 DDIT4 IRAK2 MYOF HCK LGMN CHI3L1 ABCC3 MAPK11 CXCL13 SECTM1 MAP2 FAT4 EPB41L1 MYCL GNGT2 ID2 RASSF4 GLS2 TNF SLC41A2 RAB3B JAK3 CTSH KISS1R JPH4 KLF2 SYNPO2 SPOCK1 CYP1A1 GBP2 CPNE5 IL7R CDCP1 PTPRU MYOM1 JCHAIN DPYSL4 PXDC1

Column: mmc8.xlsx-UPREGULATED-Unnamed_5
Genes (238): VNN1 LAG3 CFP ARNT2 ME1 IL4I1 NT5E ABCC6 SGK1 NFKBIZ BTG2 SLAMF7 MMP19 ANKRD18B ASTN2 DRD2 TNFAIP3 MS4A1 GPR82 ASB2 TNFRSF10C COL9A2 PLA2G7 DUSP4 PRDM16 COL6A2 GNAO1 FXYD6 CCL3L1 CEP170B IRF4 TSPAN11 SDC1 DUOX2 SLFN14 CCR7 NRP2 LCK NRCAM AOC1 PHLDA3 LILRB1 SERPINE1 KIAA1217 TMEM176B NOD2 PLXNB2 NOTCH3 TAMALIN LAMP5 TNFRSF10D FBLN1 MARCHF4 TUBAL3 RELB SLC4A11 HTR7 TRAF1 SELP LOXHD1 IL32 ITGA3 PTGS2 F5 COL5A1 GPNMB CRHBP ADGRB2 IER3 EGR3 JPH4 SIGLEC14 CHI3L2 MS4A7 NFKB2 TNFSF4 TBC1D9 SAMD14 AK5 INKA2 SULF2 GDF11 ZC3H12A RRAD ICOS PLK2 CCL2 FDXR PCGF2 CD80 LRRC25 GZMB CEACAM1 ACTA2 CXCL2 CYGB KCNA6 RASGRF1 GBP4 DMD COPZ2 CELA2A TMEM176A TNFRSF9 CCL1 TMPRSS13 MSC HBE1 MUC5AC C3 POU2F2 SOWAHC TVP23A MDM2 PTPRN CELA2B FAT1 NPTXR SLCO2B1 CCL22 TTC29 CCL3 KLHDC7B MX1 KIF1A B3GNT3 PLA2G4C CXCL16 VNN2 FEZ1 MDK SLC15A3 SLC2A6 NPTX1 GHRL DEPP1 CD274 MDGA2 KITLG SGIP1 S100A9 OPTN HSD17B14 CLECL1 LYPD6B BIRC3 HLA-DQA1 SAMD4A CH25H ABCA1 LOXL4 TP53INP1 OTOF TNFAIP6 DDR1 KISS1R ICAM1 PRF1 ADAMTS14 SYTL2 BCL3 LYNX1 ETV7 FLT1 CSPG4 CDKN1A EDA2R EPHA2 WHRN HDX CCR5 ADAMDEC1 CD207 CD38 CD177 ZNF532 SPP1 NR4A3 EBF4 NECTIN4 SEPTIN10 BAIAP2L1 ZG16B OLFML2B A2M IFI44L NPTX2 DDIT4 SETBP1 INHBA TLR8 IDO1 GJC1 TNFSF9 RIMBP2 CXCL8 P4HA2 C5AR1 CRLF2 PROCR HS3ST1 COL2A1 MMP9 LAD1 CD70 COL6A1 CDH9 FLNC CD22 PTGIR EBI3 PGF FOXA3 LIMCH1 ZMAT3 SGSH RASGRP1 SCN4B CXCL3 CYP27A1 MAP1B CCL5 APOBEC3H CXCL10 TGFBR3 CALB1 GDF15 TIGAR ARHGAP24 DUSP15 VEPH1 LRRN1 FAS NCCRP1 SPATA18 LAMP3 TNFRSF10B RTP4

Column: mmc8.xlsx-UPREGULATED-Unnamed_6
Genes (43): XIRP2 CBLN3 CFAP46 ARFGEF3 MARCHF1 PREX2 KCNE5 HLA-DQA2 HLA-DQB2 DRAXIN BCL6B NFKBIA FMN1 FCN1 OLIG1 S100A8 PRKG1 GSAP LPAR3 ABHD12B JAM2 COL27A1 APOE REEP2 IGFL2 NID1 HLA-DOA CACNA1C CD1A HBG1 TRIM36 ABCA6 NFE2L3 CNTNAP1 TGM5 PARM1 RND1 SLC35G2 GSDME SNED1 CTSE LACC1 SIGLEC5

Column: mmc8.xlsx-UPREGULATED-Unnamed_7
Genes (295): DDX60L TAP1 GEM DDB2 KLF2 NOS1 MYO1A PTCH1 PSD OAS3 RASAL1 RNF213 IFIT3 TMEM179 ANO9 IFIT1 RASD1 GJA5 NTS MAFB MS4A14 EPB41L1 CHI3L1 SNX7 CXCR3 MYOM1 SH3BP5 CD40 DDO MT1E FGD2 GJA1 TFPI2 SHFL SLC41A2 HCK APOL3 NR4A1 JUN SPOCK2 OSBPL6 AXL HFE VWCE ARMCX2 USP18 LILRB4 BCL2A1 EPHB2 SLAMF8 CD69 ATP10A GLS2 BST2 MTUS1 CD5 PAK6 SLCO5A1 SAMD9 JCHAIN IFITM3 CDCP1 ID2 MAP3K14 SYT3 ADGRE3 SPIB MAP2 SYNPO PRRG1 GPR84 ACE CIMAP1B PDGFA RSAD2 CROT CPM RAP1GAP NRP1 GJB2 HERC5 PLAAT3 PAPPA VGF LGALS3BP IRAK2 MX2 B4GALNT1 SAMD9L CCL4L2 CXCL13 TRIM22 IL7R CCL4 ZNF727 KIF5C TCEAL2 DNM3 SEPTIN4 SEZ6L2 GPR157 RAPGEF3 CYP4F22 TPSG1 SH2D2A EFS RGS16 TYMP RTN1 BBC3 DTX3L IFI16 MVP RAB3B NCOR2 HLA-F WNT11 RSPH1 CYP1A1 HLA-C PPP1R16B IFIT5 VWF ARG2 OAS1 AGRN IFIH1 STAT1 MPL LAX1 PAX5 CALCRL H2AC6 ZNF366 XAF1 LPAR1 PLSCR1 IFI44 EGR1 SESN2 CD101 MYOF RGL1 INSL3 RHOB TMEM200A EPSTI1 IL10RA PLXNB3 AQP2 IRF7 CYSRT1 SYNPO2 RAMP1 RIGI GBP5 RAB30 IL21R ARHGEF16 OASL PCDH12 G0S2 GBP1 ECM1 DHX58 HMOX1 ITGA9 LILRB2 KRT79 COL15A1 IL18RAP GBP2 FAM131B HLA-B ISG15 CYYR1 ABCG1 IL12RB1 SP110 SLFN5 TNFSF10 CARNS1 EPS8L2 CCL17 KMO MMP25 NES MYO1E EIF2AK2 LSR PTPRN2 MFAP2 RGMA PARP14 HPSE CSRP2 LRRC4B MAPRE3 CD9 DPYSL4 IGLON5 THBS1 ADAM19 ZNF135 TMCC3 RASGRP3 GP1BA EGR2 LY6E CDHR1 PTPRS SLC7A7 ACVRL1 PTPRO BICDL1 MYL9 PDE11A ZNF415 ATF3 TCF7 FGD5 CLEC7A SCHIP1 PLAAT4 PARP12 PARP10 ANTXR1 RIN2 PLA2R1 CD180 PCSK1N FGFBP2 IFI35 WNT10B HERC6 IFIT2 ADAM12 PTPRU HGD CD14 MAPK11 PRR5L COL6A3 PCLO IFI6 PARP9 TM4SF1 PNOC BMP6 RGS1 FAT4 SPOCK1 CTSH SYDE1 JAK3 TP73 CREB3L1 TMEM140 MOCOS TNFRSF11A BMF TPBG SLC1A6 TNF OAS2 ADM2 RPS27L MCOLN2 MT2A SECTM1 GNGT2 CYRIA COXFA4L2 NCF1 CCDC102B IFITM1 DDX60 TCEAL5 ABCC3 EFCC1 SIGLEC1 CAVIN3 PADI4 TMEM51 RASSF4 HELZ2 APOL1 FCMR TRIM69 PXDC1 FMOD NR4A2 CSGALNACT1 MMP14 TMEM54

Column: mmc8.xlsx-UPREGULATED-Unnamed_9
Genes (345): TRIM22 SERPINE1 NID1 ANO9 TCEAL2 GHRL GPNMB GPR84 TNFRSF10B COL2A1 MYO1E TGM5 AOC1 EBF4 LILRB1 CELA2B F5 GNAO1 SECTM1 SETBP1 ACTA2 PADI4 FMOD CD70 ADGRB2 MYO6 COL15A1 MS4A7 SPP1 GAL3ST4 PSD NPTX2 GBP5 FEZ1 PPP1R16B PLA2G7 TAMALIN CD177 PRDM16 ITGB5 RASAL1 RRAD CCR7 LILRB2 CBLN3 HSD17B14 MDM2 CD80 ATF3 P4HA2 CD14 GBP4 TNFSF4 GDF15 JUN MDGA2 NPTX1 CSPG4 SLFN14 PGF ARNT2 ADAMTS14 ZMAT3 LAMP3 AGRN ANKRD18B ME1 ABCC6 MMP19 PAK6 CYTH4 PROCR BAIAP2L1 TNFSF9 KCNE5 GEM EGR3 RSPH1 CRHBP CYP27A1 MS4A14 HCK CYGB PTGIR TVP23A CD274 MAFB ADAM8 CSRP2 SLC4A11 GJA1 RAPGEF3 COPZ2 GSDME TMEM176A CXCL8 ITGA3 MMP9 TIGAR TLR8 CEP170B CCL1 HLA-DQA1 GDF11 TMEM176B PPP1R12C MTUS1 SESN2 PLA2G4C FCMR C5AR1 SGIP1 NOTCH3 IL32 TNFAIP6 CCL4 COL5A1 CCL5 ADAMDEC1 IGFL2 SYNPO UMODL1 GASK1B TUBAL3 SEZ6L2 INHBA VNN2 RPS27L INKA2 PLXNB2 APOBEC3H KRT79 TGFB1I1 CD69 TTC29 CH25H CXCL3 MSC MAP1B ALPK3 ITGAX OTOF FBLN1 FGD5 MS4A1 RASGRP1 FAM131B FDXR PHLDA1 B4GALNT4 PCGF2 TNFAIP3 SESN1 SEPTIN4 CYSRT1 SLC2A6 CCL22 TNFRSF10C SCN4B TNFRSF9 REEP2 CDKN1A RELB DNM3 IL4I1 FLT1 KLHDC7B LRRC4B PRR5L CELA2A GPR82 B3GNT3 ITGA9 BCL6B GZMB ICOS CCL3 NPTXR CD207 CD22 MARCHF4 SLAMF7 SPATA18 VEPH1 TSPAN11 AK5 IER3 IDO1 GJA5 LIMCH1 SELP COL6A2 NCCRP1 DEPP1 NFKB2 TGFBR3 PXDC1 SEPTIN10 CXCL10 KIF1A NFKBIZ KCNA6 FOXA3 BIRC3 COL6A1 CDHR1 DDR1 PHLDA3 SRGAP1 PRF1 ZNF578 S100A9 MAPK11 COL9A2 HS3ST1 CCDC102B GBP2 SH3BP5 NRCAM PREX2 LYNX1 IRAK2 PCDH12 LAMP5 LYPD6B TP73 SCHIP1 S100B IL21R TBC1D9 DDB2 TNFRSF10D NRP2 JPH4 SIGLEC14 LRRC25 TRAF1 PLK2 ASB2 CEACAM1 CXCL16 SULT1C4 ZG16B GLIS2 DCHS1 FCN1 ARHGAP24 LOXL4 ICAM1 DUSP4 NFKBIA WHRN IL10RA SYTL2 SGK1 RTN1 G0S2 EPHA2 A2M SULF2 CRLF2 CCL3L1 RASD1 MDK OLIG1 MYL9 CD38 VWCE SLC15A3 NR4A3 VNN1 IRF4 DENND2D ETV7 PLAAT3 ASTN2 ANTXR1 LAD1 ZNF415 DUSP15 RASGRF1 INSL3 OLFML2B JAM2 PLXNA2 PTPRO BBC3 PDE11A KITLG DRD2 CCL4L2 DDIT4 PTPRN CPM SOWAHC TP53INP1 NOD2 CHI3L2 C3 CD5 LAG3 KISS1R EDA2R POU2F2 OPTN SGSH BCL3 RGS1 BTG2 NECTIN4 FAS KIAA1217 CXCL2 NCOR2 CCL2 LOXHD1 TMPRSS13 GP1BA HTR7 GJC1 NT5E FXYD6 FLNC FAT1 ABCA1 TM4SF1 MOCOS ZC3H12A CFP SAMD14 CCL17 CD1A NFE2L3 TMEM179 MUC5AC CFAP46 B4GALNT1 SAMD4A EBI3 SLCO2B1 DMD PTGS2 CALB1 DUOX2 SDC1

Column: mmc8.xlsx-UPREGULATED-Unnamed_10
Genes (52): GSAP CNTNAP1 LTF RASA4 SYNE2 DTX3 CDH9 LPL ARHGEF25 CCDC42 LRP1 FMN1 CACNA1C IFI44L APOE HDX ATP9A ALDH1A2 CTSE DRAXIN ABCA10 TRIM36 PADI3 MX1 DNAH6 LRRC2 HLA-DQB2 TXLNB TRIM10 ARMC12 PRDM1 ROR2 MYCT1 MAML2 CMKLR1 ARFGEF3 HLA-DQA2 SDC4 SIGLEC5 RIC3 PRKG1 CCR5 RIMBP2 HLA-DOA TPSB2 XIRP2 PARD3B SNX7 ABCA6 CA1 RND1 SLAMF8

Column: mmc8.xlsx-UPREGULATED-Unnamed_11
Genes (295): MYO1D AXL ROBO4 MMP25 CD40 SNED1 TNFRSF4 TPSD1 NR4A1 CROT NOS1 MVP RASGRP3 ADAM12 IL1B SH2D2A IL7R IGLON5 HGD SYNPO2 ASPHD1 ADCY6 ADAM19 RASSF4 MYOM1 GARIN1A FARP1 TMEM158 PCLO DZIP1 PTPRU S100A16 WASF3 JAK3 ADGRE3 PLA2R1 H1-0 ARG2 CD180 PTPN5 LAMA3 C1orf115 NINJ1 WNT11 TFPI2 NUDT14 AFP SLC22A17 LRRC4 TP53I3 H2BC21 LCK SPIB CYRIA ZFHX2 PPM1J ABCB11 SDSL ADAP1 PIM2 ACP5 THNSL2 TP53INP2 PAPLN SMAD3 SYT3 GSTT2B MT2A DNAH10 MAP1LC3A NTS HBE1 HEMGN PAX5 GNGT2 AREG GLS2 RGMA TPBG NABP1 FAM20C NPM2 ZNF366 ZNF532 CHI3L1 HPSE CARNS1 EFS CRABP1 ABCC3 MMP14 LGALS9C MYO1A SMOX NR5A2 BAX MMP2 LILRB4 ECM1 VGF TNFSF10 KIF5C FGFBP2 BTBD19 F2RL2 ARHGEF28 FKBP10 PNOC BCL2A1 SHISA4 FPR1 DENND6B RHEBL1 DOK4 MAP3K14 PAPPA PLAAT4 ID2 ADGRE2 SLCO5A1 CYTIP RTL8B ABCG1 FHDC1 DPYSL4 NRP1 FAM117A ACVRL1 TMEM86A LRRC43 CD9 SLC1A6 EPGN LSR CCDC3 ITK ABCB1 MPL HLA-F NR4A2 SPX RHOB TEAD3 TMEM54 TPSG1 PPBP PTPRS ETNK2 SPDYC PHLDA2 CALCRL SPOCK1 RAB11FIP5 CPNE5 GP6 PLK3 IL2RA SCN1B PRRT2 AQP2 B3GNT9 RGS16 EPHB3 IER5 CXCR3 MAPRE3 CDH23 MYOF SH3TC1 RTP4 VWA1 CYYR1 TMEM200A BICDL1 CIB3 PTCH1 ARMCX2 FAT4 CATSPER1 TNF MPZL2 BMF EPB41L1 TNFRSF18 CXCL13 TCF7 LTB LARP6 CFAP92 IL3RA MOB3B ABCB4 BMP6 TMEM51 EGR1 IL12RB1 ARHGEF16 TSPAN9 JCHAIN ICOSLG GPR157 CD276 PRODH ADM2 CHGB ZBTB46 SYDE1 KLF2 PCSK1N FCER1A CAVIN3 MT1E DBNDD1 H2BC11 SLAMF1 C20orf203 CD52 NCF1 CTSH CASKIN1 MCEMP1 HMOX1 TMEM140 GPR68 SLC41A2 ZNF469 LRRN1 VWF PLXNB3 MFAP2 CYP1A1 LAX1 LPAR1 GJB2 THBS1 ASAP3 TREML4 CYP4F22 MMP11 TCEAL5 OSBPL6 RAP1GAP NES CDCP1 H2AC6 CTSV CRACR2B PDZK1IP1 PTPN14 CD101 FGD2 IRGM SKAP1 C19orf84 MAP3K12 SPOCK2 RAMP1 ACOX2 COL27A1 SPTBN5 RAB3B ABHD4 TYMP TRMT9B RHOC XPC MPP2 CSGALNACT1 SMPD3 AVPR1B LPAR5 COL6A3 ACE PARM1 KIAA1671 BCAN PCDHGB5 TMCC3 SNX32 VWA5A TNK1 CD72 SLC60A1 EPS8L2 TNFRSF11A COL7A1 CHRNE BHLHE40 PLXNA1 KRT8 PTPRN2 MAFF EFCC1 MAP2 COXFA4L2

Column: mmc8.xlsx-DOWNREGULATED-List_of_SCD-specific_HD-specific_and_common_down-regulated_genes
Genes (32): UGT3A2 BPI PRTN3 ADD2 IGLL1 SLPI MZB1 CEACAM6 EPX GYPE PKLR ACSBG1 FAM178B TLCD4 LTBP2 PRG3 KCNH1 ESPN PNMT HBA2 A4GALT CEBPE DYSF SLC47A1 HBA1 HBD ATP1B2 KIF26A KRT13 HBB DES MFAP4

Column: mmc8.xlsx-DOWNREGULATED-Unnamed_2
Genes (11): COL18A1 TMEM72 GYPB PID1 CES1 GAL VCAN CABP7 TUBB2B ELFN1 CDH1

Column: mmc8.xlsx-DOWNREGULATED-Unnamed_3
Genes (31): SLC14A1 GPT P2RY2 ZDHHC19 SNX22 SPNS3 EPB42 CD24 AHSP TRIM29 SH3TC2 SPMIP5 RAB3IL1 MPO PRG2 WSCD2 YBX2 RNASE1 CXADR GDF10 F13A1 EPCAM JPH1 GXYLT2 NRG4 SLC4A1 ELANE RNF43 TSPOAP1 ALAS2 BHLHA15

Column: mmc8.xlsx-DOWNREGULATED-Unnamed_5
Genes (25): KIF26A A4GALT MFAP4 IGLL1 SLPI UGT3A2 GYPB DES HBA1 ATP1B2 CEBPE GDF10 HBB CEACAM6 EPX GYPE BPI HBA2 PNMT TLCD4 DYSF HBD PRTN3 PRG3 TUBB2B

Column: mmc8.xlsx-DOWNREGULATED-Unnamed_7
Genes (52): RNF43 EPCAM SLC14A1 ZDHHC19 SNX22 SPTBN2 CXADR RAB3IL1 NRG4 COL18A1 LTBP2 JPH1 ALAS2 SLC47A1 FAM178B IRF6 WSCD2 ADD2 SLC4A1 TRH RNASE1 CD1C SH3TC2 GAL ZDHHC11B MTARC1 PRG2 ESPN SPNS3 ST6GALNAC1 P2RY2 SPMIP5 SERPINB10 ACSBG1 PRRT4 GPT CLMB SLC10A4 F13A1 TRIM29 YBX2 PKLR ELANE TSPOAP1 MPO KRT13 AHSP TNFRSF19 TNXB SELENBP1 GXYLT2 MZB1

Column: mmc8.xlsx-DOWNREGULATED-Unnamed_9
Genes (39): GYPE IGLL1 PRG3 CXADR DES PNMT UGT3A2 BPI SLC14A1 ADD2 EPX PRRT4 GDF10 KCNH1 PPP1R12C MFAP4 ATP1B2 CEACAM6 KRT13 F3 HBA2 ACTL8 KIF26A ACSBG1 SPNS3 TLCD4 PRTN3 F13A1 WSCD2 DYSF SLPI CEBPE HBA1 LTBP2 MZB1 ELANE GXYLT2 GAL ESPN

Column: mmc8.xlsx-DOWNREGULATED-Unnamed_10
Genes (12): A4GALT H2AC17 CD24 GJB2 TMEM238 PID1 CDH1 CABP7 ELFN1 SLC47A1 GYPB EPB41L4A

Column: mmc8.xlsx-DOWNREGULATED-Unnamed_11
Genes (44): P2RY2 SELENBP1 NRG4 YBX2 RAB3IL1 JAG1 IRF6 SH3TC2 THBS4 PKLR TUBB2B SLC2A14 FOXJ1 ATAD3C HBB LRP11 EPCAM LRRC7 ZDHHC11B SPMIP5 ST6GALNAC1 SLC22A4 FAM178B JPH1 AK7 COL18A1 RNASE1 TSPOAP1 ZDHHC19 MPO TNXB PCSK9 TNFRSF19 SNX22 TRIM29 GPT FJX1 ALAS2 DOCK9 RNF43 SLC10A4 AHSP SERPINB10 PRG2
